Paper: PMC5805277
Source: Rummagene, which extracts columns of genes from supplementary tables. Genes are given as human symbols even where the study used another organism, and not in the table's order.

Column: res-122-433-s002.xlsx-Online_Table_I-Unnamed_5
Genes (67): HDAC9, TDRKH, JCAD, ATP2B1, ARHGAP26, LOX, TRIB1, RHOA, BMAL1, TGFB1, TCF21, SH2B3, MIA3, FGD5, ABO, PLPP3, C2, LIPA, CETP, GUCY1A1, PECAM1, NOS3, ATP1B1, UBE2Z, HNF1A, ZC3HC1, KCNK5, CDH13, SMAD3, ADAMTS7, SMG6, ANGPTL4, PARP12, EDNRA, SORT1, LPL, DHX38, PCSK9, HHIPL1, SWAP70, WDR12, ZNF827, FLT1, KSR2, PDGFD, APOB, BCAS3, PHACTR1, PCNX3, CCDC92, ARHGEF26, SCARB1, CXCL12, HOXC4, CFDP1, FN1, LRP1, SVEP1, GOSR2, ANKS1A, LMOD1, BCAR1, LDLR, IL6R, HDGFL1, MRAS, SERPINH1

Column: res-122-433-s002.xlsx-Online_Table_V-Unnamed_24
Genes (103): VEGFA, ADAMTS7, NOS3, PSRC1, TDRKH, NCOA6, OSR1, FN1, SCARB1, PCSK9, FIGN, PLG, PLPP3, BMP1, FNDC3B, TMEM106B, AGT, ARHGEF26, COL4A2, TDRD15, GPR149, FGD5, MIA3, KLF4, MTAP, COL4A1, SHROOM3, QRICH1, HOXC4, PSORS1C1, EIF2B2, PRDM16, ARHGAP26, FURIN, TSPAN14, TCF21, HHIPL1, SMAD3, TNS1, GGCX, ATP2B1, AS3MT, HNRNPD, STN1, JCAD, SRFBP1, HNF1A, IGF2R, CDKN2B, NDUFA12, CXCL12, GIP, NAT2, FLT1, MAP3K7CL, PRIM2, ABO, SERPINH1, PHACTR1, TGFB1, LPL, DYNC2H1, ZNF652, SMG6, MRPS6, CFDP1, CENPW, UMPS, CCDC97, PALLD, ZC3HC1, LPA, MAP9, MAD2L1, HDGFL1, CDH13, N4BP2L2, NGF, TRIB1, MRAS, ANGPTL4, PLCG2, FOXC1, HDAC9, MCF2L, ARHGAP42, EDNRA, CALCRL, LIPA, DNAJC13, APOB, LDLR, ATP1B1, FHL3, ZEB2, NBEAL1, CNNM2, IL6R, CDC25A, SEMA5A, GUCY1A1, ATXN2, FGF5

Column: res-122-433-s002.xlsx-Online_Table_V-Unnamed_25
Genes (49): SBF2, PDE3A, FGD5, APOA5, NOS3, EDNRA, IGF2R, KLF4, CDH13, FHL3, RASGEF1B, VAMP5, LPL, ANGPTL4, SHROOM3, IL6R, AGT, LDLR, ARHGAP42, SH3PXD2A, CDKN2B, LIPA, SERPINH1, PCSK9, FGD6, CXCL12, FLT1, VEGFA, TCF21, ADAMTS7, TSPAN14, FN1, ITGB5, ABCG8, ZEB2, APOB, GUCY1A1, NPHP3, AS3MT, TNS1, LOX, HP, PLPP3, SCARB1, PALLD, SMAD3, FNDC3B, HGFAC, ATP1B1

Column: res-122-433-s002.xlsx-Online_Table_V-Unnamed_26
Genes (22): BUD13, FES, IL6R, JCAD, TMEM106B, ICA1L, BMP1, CDH13, HHIPL1, RAB23, FURIN, FNDC3B, LIPA, DHX36, TWIST1, NOS3, SMAD3, CCDC97, HP, MAP3K7CL, TSPAN14, ATP1B1

Column: res-122-433-s002.xlsx-Online_Table_V-Unnamed_27
Genes (23): SMG6, TRIM5, AGT, SH2B3, JCAD, LPA, IL6R, ZC3HC1, FN1, DHX58, LIPA, PCSK9, ARHGEF26, APOE, HNF1A, LPL, LAMB2, PRDM16, ANGPTL4, TNS1, HGFAC, GIP, HHIPL1

Column: res-122-433-s002.xlsx-Online_Table_V-Unnamed_28
Genes (39): HHIPL1, ICA1L, SMG6, ABCG8, ATP2B1, NOS3, EDNRA, FNDC3B, LOX, SHROOM3, MAP3K7CL, BUD13, RAB23, GGT7, UMPS, DHX36, TSPAN14, ABO, LIPA, IL6R, TMEM106B, TCF21, FCHO1, TWIST1, ATP1B1, CCDC97, SMAD3, JCAD, CENPN, PDGFD, AGT, PDE5A, MCF2L, CENPW, STN1, BMP1, CDH13, ADAMTS7, TDRKH

Column: res-122-433-s002.xlsx-Online_Table_IX-Unnamed_7; res-122-433-s002.xlsx-Online_Table_IX-Unnamed_21; res-122-433-s002.xlsx-Online_Table_IX-Unnamed_29
Genes (33): EHBP1L1, LIPA, SMG6, TNS1, ZC3HC1, LPA, WDR12, MLH3, FN1, PROCR, SH2B3, DHX58, ANGPTL4, AGT, ARHGEF26, APOE, SERPINA1, GIP, PCSK9, IL6R, HHIPL1, C1S, JCAD, PRDM16, LAMB2, CCM2, DAGLB, HGFAC, TRIM5, ACYP1, HNF1A, CARF, LPL

Column: res-122-433-s002.xlsx-Online_Table_X-Unnamed_15
Genes (135): PDGFD, INPP5B, LOX, DDX59, FAM117B, ABCG8, AGT, TMEM106B, DHX36, EDEM2, NT5C2, FNDC3B, ARID4A, TFPI, ATP5MC1, MAP4, HP, MAD1L1, TMEM170A, ATP2B1, CENPW, CORO6, ATP1B1, RAB5C, DAB2IP, SPINK8, CCDC97, BROX, CDKN1A, BUD13, PSMA5, ESYT3, DHODH, ICA1L, ACYP1, ZNF589, ALS2CL, CFDP1, NBEAL1, BMP1, TSPAN14, PHACTR1, MCF2L, PLTP, ARHGEF26, DHX38, FURIN, SERPINH1, FES, EIF2B2, VAMP8, N4BP2L1, COPRS, N4BP2L2, GGT7, SORT1, ANKRD13B, ABO, GIT1, SF3A3, SWAP70, ILRUN, SSH2, TNS1, EHBP1L1, JCAD, TDRKH, SYPL2, TIPARP, ADAMTS7, EDN1, ARL3, FCHO1, STN1, TGFB1, MAP3K7CL, CCM2, GFOD1, TWIST1, RASGRF1, CAMSAP2, MAT2A, SLC5A3, MIA3, BCAR1, UBE2Z, HPR, PROCR, TBC1D7, SMG6, UTP11, SHROOM3, HNRNPUL1, CDKN2B, CENPN, MRAS, RAB23, ATXN7L2, GGCX, FHL3, CDH13, EDNRA, NUDT5, HHIPL1, PHYHIP, FAM220A, TRPC4AP, TCF21, HHAT, COL4A1, NOS3, PDE5A, AIDA, CALCRL, SNF8, PGF, PLCG1, UMPS, CELSR2, NEURL2, MRPS6, DAGLB, PSRC1, CARF, SEMA5A, IL6R, MANEAL, DHX58, VAMP5, PBX2, SMAD3, DMTN, LIPA, RAC1, MLH3

Column: res-122-433-s002.xlsx-Online_Table_XI-Unnamed_3
Genes (217): CCDC3, DOK2, MSANTD1, RPL17, C18orf32, MTAP, RTP3, TMEM63B, FGD6, OPTN, C2orf68, HCRT, C3orf62, IFIT1, PMFBP1, MRPL18, N4BP2L2, CDH13, SSH2, EDN1, DPT, EFCAB5, C1R, TMEM150A, NICN1, USP39, UBA5, PNLDC1, NR2F2, SWAP70, C1RL, ZC2HC1C, TNS1, XPO7, LINGO4, JCAD, COL4A1, POMP, LPL, PSMB4, ILRUN, SH2D6, OR52B6, TGOLN2, PLEKHA1, KCNH4, ARMC12, FKBP5, DNAJC7, CASQ2, SLC22A5, PLCG1, TMEM170A, CAPG, NAT2, FLT1, PRXL2A, QTMAN, GGCX, GNGT2, TDRKH, MC4R, RIIAD1, ATXN2, CALCRL, PSME3IP1, SORT1, SRR, APOC4, ABI3, NRF1, RER1, HMHB1, NGF, MLPH, CUL4A, CDKN2B, SMG6, MAP1LC3A, ADM, UTP25, MLH3, PCID2, CAPN9, SLC12A3, SLK, CARF, MRAS, ACAD10, CAMSAP2, HBP1, TMED10, POLR2B, COL6A3, LOX, DST, IYD, DHODH, NSMCE2, DAB2IP, AMT, TIPARP, VAMP8, SMAD3, MRPL9, WBP1L, SLC22A1, TCTA, KLF4, CTRB2, TMEM247, PRL, THSD7A, KLF14, DYNLRB1, SERTAD4, NUMBL, GHDC, TOP1, ATP6V1E2, MIA3, ATP8B2, DDX60L, RSPRY1, STBD1, PALLD, GUCY1B1, FOXL2, SRFBP1, CEACAM21, PLCH2, GSTO2, APOC2, RAC1, NOA1, PDE5A, CFAP299, PLCG2, RHOA, SIK3, JDP2, FAM47E, SSR3, SVIL, PDGFD, MAP6, ZBTB7B, ESYT3, LMOD1, RNF181, MAT2A, BAG2, BMP3, TCP1, RUFY4, ASZ1, VEZT, PSMA3, CBLL1, PEX10, CTRB1, USP44, BATF, NGFR, KLHL35, ITGB5, ACAD11, TBX2, GNPAT, TCP11, RPL17-C18orf32, ZFPM2, TAS2R1, RHOQ, COL4A2, ATP2B1, NKIRAS2, OR52N1, VAMP5, TRPC4AP, MRPL14, ANKDD1A, STAG1, SLC5A3, MYO1G, CNNM2, MAP3K1, TRIM6, TENT5A, ZEB2, BRAP, SFR1, OAZ3, RASSF10, CFDP1, ACYP1, SEPTIN11, BEND6, NCOA6, AQP10, MRPS6, LTF, PHOSPHO1, KLRG2, CLPTM1, EDNRA, IFIT1B, PLEKHH2, ZNF32, GUCY1A1, WASHC5, SHROOM3, LENEP, COLGALT1, AMPD3, TMEM184C, RAB11FIP4

Column: res-122-433-s002.xlsx-Online_Table_XII-Unnamed_4
Genes (1055): SNORC, TTLL6, PDS5B, GATAD2A, TCF7L2, FOXRED1, NIPSNAP2, CCDC97, MYBPC3, PCGF6, DYSF, ST3GAL4, PCIF1, CYP46A1, WNT2, RAB34, DAB2, AMT, RBSN, IDNK, SCAP, NECTIN2, P2RY1, ZC3H12D, IGF2R, CANX, TENT5A, NICN1, SETD2, BFSP1, NCOA1, EIF2B2, FAM47E, PLXNB1, MTHFR, TMED4, SCAPER, CYFIP2, EIF3E, DHX36, CAMP, GXYLT2, TRIM65, SWSAP1, MARCHF2, PSMD13, RPRML, AIDA, ERAL1, LPA, ARHGAP15, MAP1S, RAC1, TRIP4, DAGLB, CFTR, GCA, FURIN, MAPKAPK5, LPAR2, RNF181, BRAP, PCDHGB7, P4HTM, TEX2, SSH2, EXD1, CCDC12, TCEA2, ADH1C, SIDT2, GGCX, AHDC1, CDC42SE1, PEPD, NIPAL4, LIPA, RELA, ARAP3, R3HDM2, WDR33, INKA1, SMAD3, ANKRD13B, DNALI1, AKAP12, ILF3, TRAFD1, SLC26A6, NPHP3, TRIM5, CHRNA5, ENO2, TCTA, PRKAR2A, MAP1LC3A, CARS2, FAM219B, JAML, TMEM91, KCNH7, ERAP2, CFDP1, WDR6, RAI1, ACSS2, NCALD, ATP5MG, ALDH2, PARP12, TP53INP1, APOA1, CNNM2, JCAD, C11orf58, PDE3A, DYDC1, HTRA1, HAPLN4, TMEM106A, METTL23, BTBD16, NAA25, IFT46, SLC22A4, TSPAN14, DCAF17, ATP13A1, BNIPL, ABI2, BDNF, LAYN, CABIN1, SH3PXD2A, RHOA, AGT, DHX38, SREBF1, TBX20, PCDHGA10, NAT2, PHETA1, SUMO1, TRIB1, TMEM184C, ACAT2, CMIP, SETD9, CELF1, NAV1, NPC1, RSPO3, SLC2A12, ACVR1B, AGPAT4, SF3A1, TXNL4B, SCAF11, UBE2Z, COG2, POC1B, MPZL2, WDR12, ANAPC5, PHKG1, HYKK, RND2, PTPN23, CX3CL1, KDELR2, MAP3K7CL, FABP2, HIRA, BORCS7, SPSB2, FIP1L1, PDPR, DNM2, BCAS3, CDC123, FBN2, ZNF335, GRIK4, CTRB2, LDLR, ABCC10, GMIP, TMEM41B, ATP1B1, PGPEP1, KAT2A, RP1, GNGT2, UQCRC1, MARK3, BCAP29, TMPRSS3, ARL4C, SLC44A2, FBXL20, CCDC92, HIC1, TGFB2, PROCA1, PML, LGR4, DHX58, LIPC, RPH3A, MAFB, ANAPC16, NDUFS3, NPEPPS, CREBRF, RGL3, CKB, ITCH, IFIH1, EHMT1, VAT1, NAGLU, PLEKHH2, COASY, MAST4, VSNL1, ASCC1, CCT6A, SACK1C, TMED1, RCN2, LIN7C, PRXL2A, USP39, PPP2R1B, CERS2, MIER3, LAMB2, SMAD7, AEBP2, ADAMTSL4, NIPSNAP1, NCK1, NREP, KIF9, FGF1, METTL16, LIPG, EFNA5, DDX59, TOM1L2, MPDZ, RORC, LNPEP, IHO1, MPHOSPH10, RHBDD1, OGDH, TSSK6, BRCA1, SLC25A21, BCAM, CDKN1A, CYP20A1, LCORL, ZPR1, ING1, BMP1, ANXA9, MITF, FGD6, SUSD2, ZNF831, ZNF609, NT5C2, NUP160, USP19, CTSS, IP6K2, EML1, DDIT4, MNT, SCARB1, BNC2, ADH7, IGF2BP1, MAT1A, ETS2, AKAP13, CARF, CYP3A43, CALCRL, HNRNPM, SLC75A1, COL4A4, NBEAL1, GUCY1B1, FOXL1, WBP1L, BROX, CABP7, SAYSD1, ANKRD33, EXOSC6, CD3E, FGD5, INO80, TSR1, LOXL1, PSAP, CBLC, HDGFL1, CYP17A1, KDM4B, FBXW12, DAG1, VEGFA, MLX, APOF, NGF, LRRC25, ENSA, ABCG8, SYPL2, UFD1, TRPC4AP, BET1L, DDX41, ZFP36L2, ELAPOR1, NGEF, CAVIN1, APOE, HGFAC, SUMF2, ALS2CL, MTMR3, ZFP64, MAGI3, C1GALT1, GMDS, SLC26A4, REEP3, PKHD1, NME6, MKRN1, DNAJB12, RGS19, FAM193B, MC4R, EPOR, MAN2A2, NME7, CTSH, SHISA5, EPB41L4A, PTRHD1, PLPPR2, UNC5C, PLPP3, SIK2, CYP1A2, CSPG5, DDX19B, GTF2B, CCL17, GSS, ITGB5, CORO6, KIAA1217, HAUS8, TXNDC5, DRC3, FHL3, MYO9B, LNX1, SUMO4, PPP2R3A, C2orf68, RBPMS2, BMPR2, ABCA1, NOA1, RAB5C, PLCE1, MMP24, TRIM47, ATP2B1, ZNF318, TRAIP, PLEKHA1, ANGPTL4, NOS3, CENPW, DUSP6, TEK, P4HA2, FNDC3B, SYMPK, C12orf43, PKD2L1, APOC3, KIAA2012, CLPTM1, SMARCA4, GOSR2, EXOC6, CRIP3, ARMC2, NFAT5, HOATZ, ARNT, HSD17B1, RMC1, APOC1, ST3GAL2, ACAD10, OPRL1, CCDC157, NEDD9, SHQ1, CCDC51, FER, SARS1, SORBS2, DCPS, CDC27, DENND2B, KXD1, PHTF1, NDUFAF1, PRDM16, MTMR11, NCAN, DIAPH1, EDN1, SMARCC1, UBE4A, PCDHGA1, KCNE2, RRBP1, SPATA2, PDLIM5, APEH, FIGN, EFCAB13, CSNK1G2, KIF14, DOCK5, ATPAF2, KCNJ13, BCL3, SRSF2, PAFAH1B1, KLHL35, SARDH, DUS4L, KBTBD4, AHCY, TET2, UNC13D, MLH3, HBP1, ZFPM2, TENT4A, GJA1, CEP70, PSMC3IP, WNT9A, ARHGAP26, SEMA5A, FN1, SLC24A3, ACVR2A, PMFBP1, MEAF6, METTL8, ATXN7L2, TBXAS1, TBKBP1, DISP1, MFSD2A, RIC8A, MPI, JMJD6, EFR3B, MRTFA, BCAR1, EFCAB5, AZGP1, FAM117B, EMC2, LMAN1L, MAP4, AS3MT, BUD13, SRPRA, SELENOI, PCDHGA11, CWF19L2, GGT5, CASZ1, TAF1A, TCF21, NBEAL2, MAU2, PPP2R2A, PHOSPHO1, PRKAR2B, HSD17B12, STAG1, MDH1, AOC1, CALCOCO2, GIP, NQO1, RAPSN, PSMA5, C5, OAZ3, EHBP1, AXL, ADD1, FBLN7, SF3B4, GPR17, CORO1C, PLCL2, SETDB1, SSH1, ATXN2, PTPN11, ERP29, SNF8, CD3D, VAMP8, FAM177B, KANK2, RYBP, NCOA6, SPECC1L, CDKN2B, IL6R, LPXN, IPO9, N4BP2L1, DSC3, ZC3HC1, PRIM2, PTPRJ, SORT1, NDUFAF3, QRICH1, MRPL9, OASL, MRAS, GRK4, TRIM4, DOK3, TIRAP, SRFBP1, LPL, C1S, FNDC1, ARL15, ATF3, HYOU1, RSBN1, IREB2, PSPH, PLCG2, MLLT11, SLC22A5, HNRNPUL1, TBC1D10A, KCNK7, ZEB2, UBE2W, TOMM40, SLC15A1, TBX21, SVEP1, NDUFAF6, GIGYF2, MRPS25, PTH1R, ARMH4, COL4A1, VWDE, PDCD11, ZFHX3, N4BP2L2, NDUFA12, ACVRL1, MYO7B, CDKN2A, YIPF2, TLCD1, FGF5, ANKRD50, COL4A2, ZNF787, PRUNE1, DYNC2LI1, ARHGAP25, LHFPL2, ALCAM, FDXACB1, TCP1, RNF34, HSF2BP, KCNK5, SMAD9, IMPDH2, MPZL3, MTAP, TMEM204, MRPL40, ZNF589, NR2C2, GABPB2, NOP14, FES, ATP6V0A1, CHRNB4, UBA7, TMEM25, ADGRF3, LYRM2, HHIPL2, MYH7B, NPC1L1, FSIP2, KLF3, PCSK9, SIK3, DPYD, TAGLN, PRKCE, RPS6KA1, THOC5, RNF123, SASH1, HDDC3, BTG4, SLC22A2, ABHD2, TPO, CSK, SLC22A1, DNAJC13, SWAP70, SBF2, PARP1, FCHO1, BSN, PROCR, ZNF652, ANKRD31, TMEM170A, ACTRT2, NRP1, MXRA7, C22orf39, TMED10, NR2C1, SERTAD4, MAP3K11, BNIP1, TAF5, NUSAP1, SMC6, TRAF1, FKBP5, LRRC2, ARIH2, MARK4, RNF215, FDX1, DYDC2, RASGEF1B, ELL, NOP58, COL7A1, PTK7, VEZT, ZBTB46, ESYT3, NACAD, MAP3K4, MFSD11, ABTB3, C3orf62, ARHGAP42, FAM220A, SEC14L2, COPRS, FKBP8, PALLD, PCCB, PCDHGB6, PDLIM7, MDN1, BCL11A, CELF3, ACTR2, GATA6, INHBC, RELB, DSTN, TRMT61A, GID4, TMEM106B, PREX1, LRRC23, MCL1, KLF4, DALRD3, TOP1, MICU1, WBP2, ABI3, DYNLRB1, SPI1, VAMP5, SCAMP2, TGFB1, POMC, ARID4A, GPR22, PKN2, DHDDS, PLEKHH3, EDEM2, SFT2D3, TEAD3, PCDHGC4, ABCG5, MYL3, MCF2L, ULK3, GUCY1A1, PNLDC1, PLAUR, TBX3, SCUBE3, SCUBE1, PLCG1, ABO, ANAPC13, TNS1, C1orf35, CHST6, UBQLN1, PID1, SLC6A4, MAT2A, CTTNBP2, IL38, CCDC158, HNF1A, AGBL2, TCP11, SLC25A20, DDX56, CRTAC1, ANKRD6, CD3G, OAZ2, LIN28A, CDC25A, ZBTB20, MERTK, PPFIA1, TIMM29, SIRAL1, SNIP1, ASTN2, TRAF4, BCL2, UFL1, RAB27B, HMBS, UMPS, PRDM6, FNBP4, PIK3CG, COX5A, DRC1, SYT14, MRPL55, PSMA4, APOB, FLT1, TDRKH, CILP2, ZNF143, STN1, THADA, AARS1, PIK3CB, PLEKHA7, TEX29, SCAMP4, NBR1, CA10, DOK7, ARLN, RCN3, QPCTL, CHP1, CARM1, USP43, CCL22, MRPL38, LMOD1, WTAP, OBSCN, TP53INP2, PFKFB4, FHL5, APOA4, CYB561D1, ARHGEF26, EDNRA, GJC2, DENND5A, FARP1, HP, DPH1, ZC2HC1C, WIPI1, KALRN, EPB41L1, SLC22A7, SATB1, SERPINH1, HECTD4, TNN, ICA1L, CCM2, HORMAD1, KLHL18, MAD1L1, CFAP161, ARF1, SRR, SF3A3, UBA5, TMEM87B, CDH13, SIPA1, KLHDC8B, RNF114, TAB2, COL6A3, TM6SF2, PI16, PSMA3, CEP63, SGSM2, INPP5B, FAM222B, PLEKHG1, PPARG, DHX30, QTRT1, MCEE, HHIPL1, C1orf56, TMEM116, KPNB1, SLC22A3, PCDHGC3, KLHL25, PAFAH1B2, LIMS2, TMEM150A, PLTP, CETP, SUGP1, FGR, SKI, NSRP1, MCTP2, IGF2BP2, SLC27A6, TULP1, ATP5MC1, MAD2L1, SHROOM3, TSPAN2, NEK9, PRC1, TERF2IP, ADCY3, PSMC3, SLC35G2, SMUG1, CTTN, TFPI, LGSN, PTPMT1, HDAC3, PHB1, MYH11, TUBG1, USP53, RSPH6A, DDX19A, PCNX3, SIRT3, RTF1, CLCN6, ADRA1A, ZNF521, POLR2B, IL20RB, CUX2, WDPCP, FAIM, AMIGO1, PCSK7, UBA52, TUBG2, NF2, SERPINA1, UNC45A, MCU, FGGY, ETV1, PLG, KMT2A, SFTPC, CHRNA3, GOLPH3L, IBA57, SOX6, ARVCF, RCCD1, GGT7, PDE5A, GEM, CELSR3, CCDC181, BLMH, MIA3, SNRPD2, CSNK1G3, COG5, MRPL18, TFDP2, PBX4, SINHCAF, MYOZ2, ST3GAL5, C1QTNF4, PHACTR1, CXCL12, PTPN22, ADAM19, SRBD1, DRG2, HHAT, STARD4, CASP8AP2, UPB1, GDF15, ABCA8, MMP13, ACOX1, QARS1, MX2, NEK8, KDM2B, LOX, PCDHGC5, ELP6, DAO, OIP5, REST, WWP2, KIAA0040, ADAR, ZNF827, ADAMTS3, CYP2S1, CEP120, TGM2, DLGAP1, BTBD2, MMP24OS, MAP9, RETREG3, HIVEP2, GOSR1, ATN1, EYA3, NFIB, SUPT6H, FZD7, MAP3K1, PCDH9, ZC3H12A, BMAL1, NCKIPSD, DDI1, RAPH1, IKZF2, RRP1B, MSL2, SH2B3, ACTR10, APOA5, DHODH, PSTPIP1, TELO2, ITIH4, GUK1, RELL2, GALNT2, USP4, PEMT, TMIE, SCAMP1, EXOC3L4, INA, ZHX3, TSPAN9, PTGIS, CPD, NEFH, TTC39B, CTSK, MYO15A, BACH1, SNX27, SLC9A8, SMG6, GJA10, STOML1, MTCH2, CENPO, ACAA2, BLZF1, DAB2IP, HDAC9, SLC39A13, ADAMTS7, VPS11, CELSR2, PIGU, SPAG9, NRIP1, GIT1, IFT140

Column: res-122-433-s002.xlsx-Online_Table_XII-Unnamed_5
Genes (1060): DENND5A, MNT, LGSN, CD3G, FAM47E, POC1B, SBF2, CAVIN1, TRAIP, PCDHGC5, ANKRD31, PKD2L1, TEX29, SOX6, FGD5, TDRKH, PCDHGA10, RELL2, SRPRA, PID1, INKA1, PEPD, SELENOI, HDGFL1, AMIGO1, RAB5C, PCGF6, MCTP2, CSPG5, ADD1, EFCAB5, FNDC3B, KCNK7, GPR22, GID4, ERAL1, CWC25, RSPO3, CHRNA5, SLC22A2, PLPP3, PSMA3, PHTF1, SLC2A12, NECTIN2, KCNJ13, FIP1L1, DOK3, ELP6, GJA10, PLCE1, PBX4, BRAP, PFKFB4, EXOC6, UBE4A, EIF3E, RAB27B, OPRL1, ARHGAP15, APOA1, ARNT, COG5, PTPN11, SPAG9, METTL23, CXCL12, SLC26A6, SETDB1, PHKG1, USP39, MRPL38, TAB2, AGBL2, TGFB1, GRIK4, MTMR11, RBSN, DSC3, SFTPC, SVEP1, TRAFD1, APOE, TEAD3, RYBP, UFD1, WWP2, IFIH1, NCOA6, ALCAM, SUMO1, ACTR10, OTUD7B, MYO9B, SNF8, DPH1, PTK7, SATB1, MARCHF2, MAP4, ABI3, MMP13, NR2C1, IPO9, STOML1, REST, DDX59, CCDC12, IFT46, FGD6, DRG2, SIRT3, QPCTL, THADA, NREP, ACAA2, TRPC4AP, LRRC23, IL6R, KDM2B, KMT2A, PPP2R2A, SIRAL1, NRP1, ABI2, ICA1L, TNN, MYL3, GCA, SNORC, NRIP1, TCF7L2, KCNK5, RPRML, PLCG2, NPEPPS, BNIPL, IFT140, SMARCA4, ILF3, IGF2BP2, CD3D, HAPLN4, NAGLU, ADAMTS3, ACAD10, FCHO1, GIGYF2, NDUFAF1, SCARB1, EDN1, SCAP, REEP3, PLEKHH2, SYT14, TBC1D10A, C22orf39, CCDC157, ARL4C, GOSR2, ING1, EIF2B2, ZNF652, EXOC3L2, NT5C2, ST3GAL5, PDE5A, NME6, KLF3, NGEF, CERS2, NIPAL4, CUX2, TMEM170A, KLHL18, P4HTM, HECTD4, INPP5B, TUBG1, DRC1, SIK2, BROX, RHOA, GDF15, PTPMT1, YIPF2, TMEM87B, DYNLRB1, KALRN, VEGFA, TCF21, N4BP2L1, CENPO, SH3PXD2A, NCOA1, RAI1, LNPEP, NUSAP1, USP53, CHRNA3, MSL2, ACTRT2, MTMR3, MAD2L1, TMED10, GOLPH3L, LGR4, ATP1B1, PIK3CG, INO80, CTTNBP2, CDC25A, RGS19, FSIP2, THOC5, IGF2R, CILP2, NIPSNAP1, FGF1, CHRNB4, SLC9A8, CELF3, MFSD2A, SLC44A2, FDXACB1, RASGEF1B, TMIE, TSR1, SEC14L2, CARF, PHB1, SCUBE1, SHQ1, TBX20, DAB2IP, ARHGEF26, SPI1, OIP5, SWSAP1, LIN28A, SMUG1, ATP2B1, DDX41, LIMS2, NGF, GJC2, CBLC, AARS1, PCDH9, HGFAC, INHBC, IP6K2, CARM1, CCDC92, ESYT3, MFSD11, PML, DISP1, SRSF2, MDN1, SMAD9, BLMH, SIPA1, TMPRSS3, MPZL2, CYP2S1, CSK, LOXL1, LYRM2, CYFIP2, EHBP1, BMP1, MRPL9, SCAMP1, PSMA5, TPO, FAM222B, ANKRD13B, TRAF1, COL4A2, ZNF318, ACVR2A, VWDE, SLC22A5, DRC3, LHFPL2, MAP9, FGR, TGM2, SYPL2, SREBF1, ARHGAP26, DHX30, ULK3, TTC39B, DUSP6, RBPMS2, PCGF2, OAZ3, BFSP1, NCALD, FOXL1, EDEM2, DYDC1, SACK1C, POMC, TOM1L2, PDCD11, MYBPC3, BCAM, HAUS8, SERPINH1, ADRA1A, FAM193B, DHX36, PHETA1, HHIPL1, N4BP2L2, UQCRC1, ATP5MC1, ERP29, CYP3A43, COL7A1, PSPH, FBXL20, DDX19A, PLCG1, FES, LNX1, WDR6, DNM2, GSTT1, GMDS, DAGLB, RMC1, DHODH, JAML, C11orf58, NACAD, TEK, PDLIM7, NICN1, ITCH, KAT2A, CETP, ARLN, ADH7, DLGAP1, OBSCN, KIF14, DYDC2, SLC15A1, GALNT2, NEDD9, ITGB5, CORO6, CREBRF, SMC6, ARF1, NDUFAF6, PROCR, HYKK, ATN1, SIDT2, MLH3, BTG4, ZNF589, SMARCC1, SLC22A4, SIK3, ALDH2, HNRNPM, TRMT61A, PGPEP1, TM6SF2, PCDHGC4, ATPAF2, UFL1, FHL3, SNRPD2, FARP1, BCL3, APOC4, PNLDC1, ATXN2, HIC1, CDKN2A, CCDC51, BNIP1, EPOR, JMJD6, UBE2Z, SRR, BCAP29, SEMA5A, RNF114, TAGLN, ZNF787, CELSR2, PRDM16, HDDC3, MITF, EPB41L4A, MXRA7, CABP7, COG2, PDLIM5, MLLT11, PAFAH1B1, IHO1, CENPW, ABO, WNT9A, BCAS3, SUMF2, NQO1, TAF1A, DOK7, IL20RB, EHMT1, GNGT2, FOXRED1, MPDZ, PLEKHA1, ATP6V0A1, AEBP2, TMEM41B, BMPR2, TGFB2, ANGPTL4, P2RY1, CDKN2B, HSD17B1, FAM177B, ZNF609, KLF14, KLHDC8B, AKAP13, TMEM116, IREB2, KIAA1217, CTSK, TRAF4, TENT5A, CTSH, DOCK5, ZFP36L2, CYP46A1, CARS2, TRIM47, GUCY1B1, MPI, MAP3K1, CDKN1A, UMPS, MAPKAPK5, GIT1, ELL, GGT5, SMG6, NPC1L1, VPS11, NEK8, BCAR1, BUD13, UNC45A, ADAMTSL4, C1GALT1, DUS4L, MRAS, APOB, WTAP, COL4A4, SSH1, RIC8A, MMP24, RCN3, RHBDD1, MRTFA, SINHCAF, CELSR3, TENT4A, CASP8AP2, RELB, PPFIA1, CPD, VAMP5, ARAP3, LDLR, TBKBP1, RPS6KA1, MYOZ2, NCKIPSD, DDX19B, GSS, SLC22A3, TMED1, SLC39A13, GMIP, MYH11, FBXW12, IBA57, NOA1, CCDC158, GATAD2A, PRC1, RELA, SOD2, SERPINA1, ADAM19, KLF4, PRIM2, MPZL3, NFAT5, CTSS, ANKRD50, RCN2, PLXNB1, TRIM4, STARD4, HSPB9, ZBTB46, OASL, IKZF2, UPB1, FZD7, VSNL1, UBA5, ETS2, PLCL2, AGT, SORBS2, LIN7C, DCAF17, ANKRD33, ZBTB20, CLCN6, WBP1L, DNALI1, C12orf43, NCAN, PCDHGC3, APOA4, RND2, FBLN7, RAPH1, CDC123, CASZ1, OGDH, ZPR1, HHIPL2, TCP1, LRRC25, DCPS, LRRC2, SMAD3, MRPL18, ADAMTS7, UHRF1, SF3B4, USP4, DDIT4, NIPSNAP2, CCL22, RRBP1, MTAP, SLC26A4, CEP63, CALCRL, ELAPOR1, HDAC9, SETD2, CDC42SE1, MARK3, TOP1, ARL15, QTRT1, UNC13D, GATA6, CCT6A, C1orf56, WDPCP, ARMC2, DDI1, C1orf35, MTCH2, TMEM150A, DDX56, ST3GAL2, DYNC2LI1, WNT2, MYH7B, SETD9, FABP2, NDUFA12, DALRD3, MPHOSPH10, SLC6A4, SCAMP4, ARIH2, ARHGAP42, EXOSC6, ARVCF, MAT2A, NCK1, PSMD13, SPSB2, MC4R, BCL11A, PTPN22, RP1, ATF3, PRDM6, GIP, RGL3, PSMC3IP, FHL5, HNRNPUL1, KXD1, GJA1, GGCX, PCNX3, SLC22A1, ATP13A1, FGGY, HOATZ, PIGU, CDH13, MAU2, NFIB, PPARG, NUP160, TCEA2, MAGI3, NOP58, CYP1A2, NDUFAF3, TBX21, PLG, PALLD, USP43, CCDC181, TUBG2, ETV1, POLR2B, ZNF831, EFCAB13, ACAT2, ABTB3, SHROOM3, PI16, TMEM91, PIK3CB, CABIN1, JCAD, SH2B3, HSD17B12, EYA3, HP, CCM2, EXD1, ACVRL1, MICU1, OAZ2, AGPAT4, SLC25A20, MAP1LC3A, TSPAN2, SUSD2, RPH3A, TFPI, BACH1, USP19, RCCD1, PCIF1, UNC5C, BRCA1, KCNH7, CSNK1G2, ATP5MG, PEMT, DYSF, NAA25, CRIP3, AIDA, MAD1L1, MYO7B, AHDC1, TRIM5, FAM219B, VEZT, CX3CL1, DSTN, TNS1, FAM117B, LIPA, SUGP1, HNF1A, RETREG3, SF3A3, QRICH1, TSPAN9, MCF2L, FIGN, FKBP5, FBN2, PHOSPHO1, ZC2HC1C, ADAR, SARDH, TSPAN14, ZC3H12D, HTRA1, TMEM204, ZHX3, SLC24A3, TELO2, CTTN, SPATA2, R3HDM2, SNX27, ZNF143, ZNF335, PLTP, DHDDS, WDR12, NAT2, ZC3H12A, C3orf62, TMEM106A, ZNF827, CCDC97, PPP2R3A, DNAJB12, SRBD1, TIRAP, TMED4, MEAF6, TTLL6, RNF215, ANAPC16, HBP1, MCEE, DAO, NEK9, COX5A, PSTPIP1, SASH1, RNF181, GTF2B, FNBP4, ACTR2, CCL17, CEP70, COL4A1, NME7, RNF34, TBX3, NBEAL1, GABPB2, CORO1C, SLC75A1, NDUFS3, DHX58, BCL2, APOC1, PPP2R1B, SNIP1, STAG1, PHACTR1, TULP1, RAB34, C2orf68, MAST4, ITIH4, PRKAR2A, ACOX1, EMC2, ZFPM2, BTBD2, VAMP8, TXNL4B, TXNDC5, MYO15A, APEH, MX2, KLHL35, METTL8, UBQLN1, BORCS7, IGF2BP1, ANKRD6, MERTK, LPXN, SYMPK, GXYLT2, HORMAD1, GUK1, SRFBP1, ACVR1B, ERAP2, KANK2, AXL, CLPTM1, DNAJC13, SFT2D3, CD3E, LIPC, SLC22A7, PRXL2A, TP53INP1, RNF123, SLC25A21, LPAR2, PTGIS, FN1, MLX, AZGP1, EFNA5, SUPT6H, MCU, ANAPC5, APOA5, PAFAH1B2, DPYD, HMBS, BET1L, BLZF1, ADH1C, RORC, ABCA1, AS3MT, TEX2, ASCC1, RSBN1, IDNK, PRKAR2B, SAYSD1, PIP4K2B, SMAD7, NPC1, HHAT, CNNM2, ENSA, KCNE2, COASY, TAF5, FLT1, ST3GAL4, DIAPH1, PRKCE, FDX1, ADGRF3, PARP12, PROCA1, LOX, PRUNE1, PLEKHG1, KDELR2, ZFP64, KDM4B, TMEM184C, LAMB2, KIF9, BSN, ZC3HC1, PCSK9, RRP1B, ZNF521, NOP14, PCDHGB6, PLEKHH3, LPA, COL6A3, PARP1, INA, WDR33, EXOC3L4, SUMO4, PCDHGA1, GEM, CYP17A1, GUCY1A1, PTPN23, CTRB2, LPL, TBXAS1, CA10, PSAP, PRSS50, SGSM2, HSF2BP, PCDHGA11, RAPSN, ABHD2, SCUBE3, SPECC1L, ABCA8, FGF5, SLC35G2, KLHL25, BNC2, MAT1A, TCTA, MTHFR, WIPI1, PCDHGB7, GRK4, CYP20A1, TFDP2, TP53INP2, MRPS25, PLEKHA7, COPRS, CKB, MAFB, TRIP4, GGT7, CANX, APOF, MIA3, MIER3, NR2C2, C1QTNF4, AMT, EDNRA, SLC27A6, FER, ZFHX3, SSH2, MAP1S, ABCG5, NAV1, SCAMP2, MAN2A2, MAP3K11, NSRP1, NEFH, CWF19L2, UBA52, TRIB1, RSPH6A, TET2, APOC3, CHST6, NBR1, ZEB2, TLCD1, MKRN1, CFTR, EML1, SWAP70, EFR3B, MAP3K7CL, CEP120, P4HA2, UBE2W, NPHP3, PCSK7, RAC1, ACSS2, CFAP161, PMFBP1, PDPR, HIVEP2, ABCG8, LAYN, STN1, KBTBD4, PKHD1, MRPL40, TCP11, PSMA4, LMOD1, HIRA, CYB561D1, SF3A1, PSMC3, CAMP, SHISA5, IL38, PTRHD1, MDH1, FKBP8, PREX1, CFDP1, DAB2, TOMM40, MAP3K4, SERTAD4, LIPG, ARHGAP25, FNDC1, HDAC3, NBEAL2, CRTAC1, PTH1R, MARK4, NOS3, PDS5B, C1S, GPR17, ATXN7L2, ANXA9, UBA7, KPNB1, SORT1, FURIN, AHCY, ARMH4, TERF2IP, SCAPER, DAG1, PLAUR, BTBD16, VAT1, IMPDH2, PDE3A, TSSK6, CELF1, FAIM, ENO2, TIMM29, CMIP, ARID4A, CDC27, PKN2, PCCB, TRIM65, HYOU1, ANAPC13, C5, SCAF11, BDNF, BMAL1, CALCOCO2, DENND2B, GOSR1, NF2, LMAN1L, RTF1, TMEM106B, MCL1, ALS2CL, METTL16, DHX38, CSNK1G3, SKI, LCORL, ASTN2, ADCY3, EPB41L1, PTPRJ, ABCC10, PSMB3, MRPL55, WBP2, TMEM25, KIAA0040, AKAP12

Column: res-122-433-s002.xlsx-Online_Table_XIII-Unnamed_1
Genes (155): NGF, THSD7A, TOP1, GIT1, ZNF831, NKIRAS2, ZHX3, OR52N1, SEPTIN11, FGD6, CALCRL, MCF2L, HNRNPD, SPINK8, TMEM63B, DHX58, NDUFA12, CCNL1, ZFPM2, SERTAD4, MAP3K1, TAS2R1, RAC1, TMEM106B, COPRS, INPP5B, DST, DAGLB, CFTR, BMP1, RAB5C, HSD17B12, RGS12, FAM47E, XPO7, CDC25A, COLGALT1, KDELR2, AGT, MAP3K7CL, PPP2R3A, ALS2CL, SFTPC, CENPN, FHL3, STN1, FOXC1, MAT1A, SH3PXD2A, MSL2, MSANTD1, OR52B6, COL6A3, MANEAL, TMEM247, TRIM6, CDC123, SEMA5A, STAG1, STBD1, RAB23, RER1, SSH2, FIGN, FAM220A, TSPAN14, ARHGAP42, UBA5, UNC5C, ACAA2, NAT2, HCRT, TIPARP, TRIM5, BEND6, ZNF589, MYO1G, DDX60L, EFCAB5, NCK1, PSMA3, HTRA1, PDS5B, BACH1, ACAD11, MAP4, CASQ2, MORN1, PRKCE, HHAT, CAPN9, SKI, FCHO1, DAB2IP, PEX10, MAP1S, IYD, PRXL2A, PCIF1, CTTNBP2, SHROOM3, CUL4A, PI16, ZNF335, SERPINA2, VEGFA, PLEKHG1, PLCH2, PLCG2, PLCG1, FNDC3B, RAB11FIP4, N4BP2L2, OPTN, NEURL1, UTP25, ASZ1, GNPAT, CDKN1A, GHDC, TENT5A, PALLD, PRDM16, PHYHIP, C1S, TFPI, KAT2A, SERPINA1, SF3A3, ARID4A, PCID2, MRPL14, DNAJC7, RASGEF1B, DMTN, PLEKHA1, KCNH4, MIER3, CENPW, CORO6, KLF4, NUDT5, PRIM2, RPL17, DNAJC13, HGFAC, UTP11, PLTP, DOK2, MAD1L1, CCM2, TRIM22, RTP3, NPHP3, ANKRD13B

Column: res-122-433-s002.xlsx-Online_Table_XIII-Unnamed_7
Genes (153): MAP4, RASGEF1B, RAB23, PALLD, RAB11FIP4, MAD1L1, FOXC1, PLTP, KCNH4, FAM220A, OR52N1, ZNF589, SERTAD4, ACAD11, TIPARP, TFPI, THSD7A, PPP2R3A, DDX60L, FCHO1, ARHGAP42, MCF2L, C1S, IYD, CDKN1A, TENT5A, MAT1A, CALCRL, SERPINA2, MRPL14, RGS12, UTP25, N4BP2L2, PEX10, FGD6, HHAT, CFTR, GIT1, UBA5, MYO1G, HCRT, EFCAB5, ZFPM2, BMP1, OR52B6, FIGN, KAT2A, MSANTD1, CENPW, TMEM63B, COPRS, NPHP3, MORN1, XPO7, BEND6, PRIM2, NGF, CUL4A, DMTN, TRIM6, NDUFA12, SFTPC, OPTN, RAB5C, CASQ2, PLCG2, UTP11, COL6A3, SF3A3, PLCH2, PLCG1, CDC25A, SERPINA1, TMEM106B, GNPAT, CENPN, PCIF1, RPL17, RTP3, MAP1S, DHX58, STN1, TRIM22, HSD17B12, DOK2, FHL3, CDC123, STAG1, NAT2, DNAJC13, HNRNPD, PSMA3, MANEAL, TAS2R1, ZNF335, HGFAC, ASZ1, ACAA2, ALS2CL, COLGALT1, ANKRD13B, SPINK8, MIER3, HTRA1, PCID2, FNDC3B, CORO6, MAP3K1, UNC5C, ZHX3, SHROOM3, SSH2, MSL2, SH3PXD2A, PDS5B, AGT, TOP1, VEGFA, PRDM16, PLEKHG1, NUDT5, PHYHIP, MAP3K7CL, DNAJC7, TSPAN14, KLF4, RER1, DST, CAPN9, BACH1, DAB2IP, PLEKHA1, DAGLB, CTTNBP2, SEPTIN11, STBD1, NKIRAS2, PRXL2A, PI16, GHDC, ZNF831, SKI, PRKCE, RAC1, INPP5B, SEMA5A, NCK1, TRIM5, FAM47E, ARID4A, CCNL1, KDELR2, CCM2

Column: res-122-433-s002.xlsx-Online_Table_XIX-Unnamed_20
Genes (372): FGL1, TREX1, UNC5C, GSC, GCKR, IQCE, SLC22A7, CLMN, CCDC38, SDC4, UNCX, CFAP43, BRCA2, SUPT3H, GDF3, MAP3K1, ZFPM2, RSPO3, TRIM67, ACCS, JUND, TRAF1, NAGLU, ESR1, XPO7, TRIM5, OXR1, SERPINA10, HGFAC, ECHDC3, MSL2, NGF, POU3F1, COBLL1, PDS5B, CCDC167, PRDM16, AJAP1, GALNT2, VAMP1, GRB14, NPC1L1, ECT2, MTF1, MAP4, CCRL2, INA, OPTN, PTPRT, RHOT1, CENPW, MYO5B, GMDS, VEGFA, PRKCE, TAS2R1, NCEH1, PHF19, F7, IP6K2, HMX3, ALX4, ATAD5, MLPH, PPP1R14C, SFTPD, MPHOSPH6, RAB17, TNFSF10, ARHGAP42, CDC123, SDAD1, GCK, SF3A3, DDX60L, FRY, CD82, LFNG, SACM1L, PEX6, CNNM2, FOXC1, RAMP1, NPEPL1, ACAD11, MYO18A, NTN4, CFTR, SLC9D1, GPR146, TACC2, RAMP3, LTBR, NFKBIE, CEP83, CD40, GAS6, SETD2, MET, TMEM108, SLC13A3, IGFBP1, FOXQ1, ASAH1, HES6, CCDC170, LRRC37B, PDGFRL, LIPG, LTF, TFPI, MTHFD1L, SH2D4B, SH2D4A, GRTP1, YKT6, LRRFIP1, NT5C2, SPSB2, DDX24, EYA2, STAT3, COL21A1, SETD9, SHROOM3, DYM, TOP1, CTSZ, CASQ2, CLDN17, LPCAT3, CD9, IGFBP3, API5, MAFB, NEURL1, SPATS1, SOWAHB, DDA1, CAPN9, SLC34A1, TP73, TIPARP, PSD3, P3H4, NT5C3B, TSPAN2, ADAP2, ULBP3, PCCB, PRKG2, VANGL1, COPS8, RSPO1, C1GALT1, PALLD, BMP3, SLC38A9, CDC25A, ANKRD60, BIN3, ATP11A, EFCAB5, ACTL7B, NBEAL2, MMP9, FAM89A, STN1, ANXA11, PLEKHA1, GRIK1, UNC13A, GNA12, KCNAB1, PER2, SH3RF1, GNB3, CRTC1, SLC6A20, HHAT, GPR26, DST, TTC17, HSD17B12, VEZT, TSPAN14, ANKLE1, IRF6, CHST12, ULBP1, MMEL1, TNFRSF14, ERAL1, RHBDL2, PCM1, RAD23B, ZNF12, ANKRD55, DAAM1, PGPEP1, CD163, SMAD7, SORBS3, STAG1, CDC5L, HTT, KCNH1, DAGLB, ODAPH, FNDC3B, BABAM1, STBD1, MCTP2, TAOK1, CCR3, FIGN, OR51L1, CDH13, B3GNT3, MYO1D, PDCD11, CAMK1D, PLCG2, PPP4R4, NBAS, VEPH1, ZHX3, DISC1, SERPINA12, COL6A3, CYTH3, TJAP1, CHLSN, USP6NL, SLC27A1, EPHB1, STARD13, CALCRL, EPAS1, OGDH, SMARCAD1, ACAA2, ATP5MK, MMP26, FGD6, SERINC3, CAMK1G, CDKN1A, SFR1, HTRA1, COL17A1, GHSR, SERPINA3, SH3PXD2A, CCDC3, TNFRSF1A, DOK7, MRPL14, MPV17L2, GFRA2, PEBP4, SRBD1, WNT2, IYD, SHOX2, TMEM128, SIX3, TMEM212, CPAMD8, TMEM217, PI16, ACTBL2, SLC35F4, RASGEF1B, GNAS, ASZ1, MAPK4, SLC7A2, ROPN1L, TMEM106B, HBB, GNMT, CNTN5, PCIF1, PLCH2, USP44, FOXF2, PPP2R3A, PPP3CC, CTTNBP2, MYLK4, LRPAP1, SCNN1A, NPM2, CPNE5, PPIL1, HAP1, CCNL1, FBXL18, CHD6, EXOC2, PGBD5, CFAP74, PSMC3IP, CPNE4, ACKR3, SOX1, MCF2L, KLF4, MYO9B, SERPINA1, NAT2, LZTFL1, CUL9, ARMH4, TENT5A, CCDC27, GNB1, CMIP, SUZ12, NF1, DOK2, NRG3, BCO1, RAB14, CCAR2, PLTP, CNTRL, DPPA3, LEKR1, SEMA5A, PLEKHG6, ANKRD13B, NR2F2, FAM47E, BMPR1B, NCK1, PRIMA1, GAN, PRKCZ, CAMK2B, MAD1L1, PEX5, IL12RB1, AMZ1, PANK4, ZNF831, BACH1, CHD4, PKD1L2, NDUFA8, SCARB2, LAMB3, MAP3K7CL, CAVIN3, ZNF462, CCZ1B, IL20RB, RSRC1, OR52N2, CCDC197, ILKAP, PLEKHG1, PDLIM5, DAB2IP, LRP12, FGFR2, RAB5C, THSD7A, BRAT1, HR, ISYNA1

Column: res-122-433-s002.xlsx-Online_Table_XX-Unnamed_31
Genes (270): LIPA, NME7, KANK3, TFPI, ACAD11, HDAC9, HDGFL1, ZEB2, SLC22A5, NEK9, PCNX3, MYO15A, FIGN, PCSK9, PPP4R4, MORN1, WDR12, CDHR4, IBTK, NPHP3, SERPINH1, ABO, SSH2, TRIM5, ARHGEF26, ABHD2, FASTKD4, ZNF609, APOE, MIA3, NAT2, INHBC, PLEKHG1, PRAM1, LPL, TNS1, MAT2A, PLG, CPQ, DHX36, MLH3, CCDC97, QRICH1, EDNRA, CFDP1, PRIM2, FLT1, SCARB1, MAD1L1, ZNF335, ZNF831, FCHO1, KIF14, BMAL1, SH2B3, ARIH2, CDC123, USP24, TOM1L2, HPR, CYP46A1, ANKRD13B, SPINK8, PDS5B, ACAA2, UBE2Z, MAP1S, MORF4L1, C2, STAC3, WNT2, ACYP1, BCAR1, CTTNBP2, ZNF589, CALCRL, TSPAN14, RHPN2, DHX58, SHROOM3, FGD6, ANKS1A, TDRKH, APOC1, PCIF1, NDUFA12, IP6K2, NECTIN2, STN1, ATP5MC1, BORCS7, SKIC2, ADAMTS7, MCF2L, FGF5, ZC2HC1C, WNT9B, FURIN, N4BP2L2, RHOA, SEMA5A, DHODH, NEDD9, ILRUN, JCAD, HGFAC, LRRC2, SIPA1, MAP3K7CL, MMP24, ARID4A, AXL, PROCR, VAMP8, ATPAF2, SNRPC, MSL2, LDLR, PLCG1, MC4R, TENT5A, GPR22, RAB23, FNDC3B, ZPR1, GGCX, ARHGAP42, HHAT, STAG1, NT5C2, CARF, PSRC1, C1S, ATXN2, PARP12, KAT2A, HSPB9, TTLL6, UNC5C, EIF2B2, OAZ3, FHL3, HNRNPUL1, PLCG2, BCAP29, DALRD3, PRDM16, CAPN9, DAGLB, PLPP3, CEP89, NOS3, RASGEF1B, BMPR1B, DNAJC13, SKI, TMEM106B, KCNK5, SNF8, LPA, GIP, PECAM1, CDC25A, EHBP1L1, ATP2B1, TCF21, PHACTR1, MRAS, LINGO4, LAMB2, RAI1, ARHGAP26, FGD5, NOA1, MAP3K1, HLA-B, SERPINA1, PRKCE, TRPC4AP, RBPMS2, BCAS3, TRIB1, PTH1R, SLC35G2, PALLD, DHX38, ZHX3, DAB2IP, FOXC1, HTRA1, HHIPL1, BMP1, ZNF827, HERPUD1, SMG6, GRB14, SMAD3, FN1, VEGFA, AGT, ATP1B1, RAC1, OTUB2, SH3PXD2A, UMPS, DRC3, NYAP2, GUCY1A1, BLTP3A, DDX59, NGF, GIGYF2, RPRML, SVEP1, COG5, ABCG8, INPP5B, ASZ1, APOA5, SLC7A9, CENPW, CFTR, BUD13, IGF2BP1, CDH13, FES, MAD2L1, TMED10, ITGB5, REST, SRFBP1, ANGPTL4, IRS1, COL4A1, MYO1F, GOSR2, IL6R, HP, CELSR2, IPO9, DOK7, LOX, ZC3HC1, GMDS, SF3A3, CETP, CYP17A1, CNNM2, CDKN1A, APOB, HNF1A, LMOD1, KLF4, PPP2R3A, TOP1, LIPG, HSD17B12, SPECC1L, SWAP70, TBXAS1, CORO6, NBEAL1, SLC22A4, ZFPM2, KCNJ13, MYH7B, CCM2, GPR149, COL6A3, R3HDM2
